Source: Rummagene, which extracts columns of genes from supplementary tables. Genes are given as human symbols even where the study used another organism, and not in the table's order.

Genes (65): ADGRG1, AGR2, AP1M2, ARHGAP32, BCAS1, CBLC, CD24, CD2AP, CDC50B, CDH1, CDS1, CEACAM1, CEACAM5, CEACAM6, CKMT1A, CLDN7, CXADR, CYB561, ELF3, EPCAM, EPN3, EPS8L1, ERBB2, ERBB3, ESRP1, F11R, FAM174B, FGFR3, FUT3, GALNT7, GDF15, GRHL2, HDHD3, IRF6, KRT19, KRT7, LAD1, MUC1, MYO5C, OCLN, OVOL2, PLS1, PPL, PRR15L, PRSS8, PTK6, RAB25, RBM47, S100A14, SCNN1A, SDC4, SH3YL1, SLC44A4, SORD, SPDEF, SPINT1, ST14, TJP2, TJP3, TMPRSS2, TMPRSS4, TOM1L1, TSPAN1, VAMP8, VAV3
Column: elife-61461-fig5-data1.xlsx-Signatures-EMT_Nanostring_Epi
Caption: (n = 180; 107 of which were found to overlap with the scRNAseq data) (**Figure 5—source data 1**)  EMT and CMS4 classifiers

Genes (115): AKAP12, AKT3, ANGPTL2, ASPN, BGN, BICC1, BNC2, C1S, CALD1, CAV1, CAVIN1, CCL8, CD163, CDH11, CDH2, CDK14, CEP170, CHRDL1, CLEC2B, CLIC4, COL5A2, COL6A1, COL6A2, CRISPLD2, CSF2RB, CTSK, CXCL12, CXCL13, CXCR4, CYP1B1, DCN, DDR2, DPT, DPYSL3, ECM2, EMP3, ENPP2, EVI2A, FAP, FBLN1, FBN1, FERMT2, FGL2, FHL1, FLI1, FN1, FSTL1, FXYD6, GIMAP4, GIMAP6, GLYR1, GREM1, GZMK, HEG1, IGF1, IL10RA, ISLR, ITM2A, JAM2, JAM3, JCAD, KCNJ8, LHFPL6, LOX, LY96, MAF, MEOX2, MFAP4, MMP2, MPDZ, MRC1, MS4A4A, MS4A6A, MYLK, NAP1L3, NR3C1, OLFML2B, PALM2AKAP2, PCOLCE, PDGFC, PLEKHO1, PLXNC1, PMP22, PTGDS, PTGIS, PTPRC, PTX3, QKI, RUNX1T1, SACS, SAMSN1, SERPINF1, SERPING1, SFRP1, SLIT2, SNAI2, SPARC, SPARCL1, SRGN, SYNE1, TCF4, TNC, TNS1, TPM2, TWIST1, VCAM1, VCAN, VIM, VSIG4, WIPF1, WWTR1, ZCCHC24, ZEB1, ZEB2, ZFPM2
Column: elife-61461-fig5-data1.xlsx-Signatures-EMT_Nanostring_Mes
Caption: (n = 180; 107 of which were found to overlap with the scRNAseq data) (**Figure 5—source data 1**)  EMT and CMS4 classifiers

Genes (142): ACTA2, ADAM12, ADAMTS12, AEBP1, AKAP12, ANK2, ANTXR1, AOC3, AQP1, ARMCX1, ASPN, BGN, BICC1, BNC2, BOC, C1R, C1S, C3, CACNA2D1, CALD1, CCDC80, CCN4, CLDN11, CNN1, COL14A1, COL15A1, COL1A1, COL1A2, COL3A1, COL5A1, COL5A2, COL6A3, COL8A1, COL8A2, COLEC12, CRISPLD1, CRYAB, CTSK, CXCL12, CYP1B1, DCLK1, DCN, DDR2, DPT, DPYSL3, ECM2, EDNRA, EFEMP1, FBLN1, FBN1, FBXO32, FERMT2, FIBIN, FLNA, FN1, FNDC1, FSTL1, FXYD6, GEM, GLT8D2, GPC6, GREM1, GUCY1A1, GUCY1B1, HDGFL3, HMCN1, HOPX, HSD17B6, HSPB8, HTR2B, IGFBP5, INHBA, ISLR, KCTD12, LBH, LHFPL6, LMOD1, LOX, LUM, MAP1B, MEIS1, MFAP2, MGP, MMP2, MN1, MOXD1, MRGPRF, MSRB3, MXRA5, MYL9, MYLK, NAP1L3, NDN, NEXN, PCDH7, PCOLCE, PDE1A, PDGFC, PDLIM3, PEG3, PHLDB2, PLN, PPP1R3C, PRELP, PRICKLE1, PTGIS, RAB31, RARRES2, RBMS1, RBMS3, RUNX1T1, S1PR3, SDC2, SERPINF1, SERPING1, SFRP2, SFRP4, SGCE, SLIT2, SNAI2, SPARCL1, SPOCK1, SSPN, STON1, SULF1, TAGLN, TCEAL7, TGFB1I1, THBS1, THBS2, THY1, TIMP2, TIMP3, TMEM47, TNC, TNS1, TPM2, VCAN, WWTR1, ZCCHC24, ZFPM2, ZNF521
Column: elife-61461-fig5-data1.xlsx-Signatures-CMS4_RF
Caption: (n = 180; 107 of which were found to overlap with the scRNAseq data) (**Figure 5—source data 1**)  EMT and CMS4 classifiers

Genes (154): A4GALT, ABCC3, AGRN, AHNAK2, ALDH1A1, ANO1, ANXA1, APLP2, APOL1, AQP1, ASPHD1, BAIAP2, BAMBI, BHLHE41, BMP4, CAMK2N1, CD81, CD82, CDA, CEACAM6, CLIC3, CLSTN1, COL17A1, COL1A1, COL1A2, COL3A1, COL5A1, COL6A1, CRABP2, CRIP1, CTSB, CYP4F3, DCBLD2, DDIT4, DDX17, DEFB1, DMKN, DOCK5, EHF, ELF3, ENO2, EPHA2, EPHB3, EPS8L1, ERBB2, ERBIN, F3, FAM3C, FKBP10, GABRP, GCNT3, GPRC5A, HSPA1A, HSPG2, IER5L, IGFBP3, IGFBP4, IGFBP6, ITGA3, ITGB1, ITGB4, ITGB5, JUP, KCP, KLK11, KLK6, KLK7, KLK8, KRT16, KRT19, KRT80, LCN2, LIF, LUM, LYZ, MBOAT2, MIA, MMP1, MMP7, MRPL33, MRPS21, MT-CO1, MT-ND1, MT-ND2, MT1E, MT1X, MT2A, MUC16, MZT2B, NBL1, NDRG2, NECTIN4, NMU, NOTCH3, NRP2, ONECUT3, OST4, PADI1, PFDN5, PGGHG, PGM2L1, PHLDA3, PLAAT3, PLTP, PLXNB2, PMEPA1, POLR2J3, PPP1CB, PPP3CA, PROM2, PRSS8, PSAP, PSCA, PTPRF, RBMS1, RBP1, RGS10, RICTOR, RIPK4, RUNX3, S100A13, S100A2, S100A4, SACK1A, SDC1, SELENOM, SEMA3B, SEZ6L2, SFTA2, SIPA1, SLC2A1, SLC38A5, SPARC, SPON1, SPON2, ST3GAL1, TACSTD2, TAGLN, TFF2, TIMP2, TM4SF4, TMEM219, TNNI3, TNNT1, TPM2, TRIM29, TRIM54, TSPO, UNC13D, UNC93B1, VMP1, WFS1, YPEL3, ZFP36L1
Column: elife-61461-fig5-data1.xlsx-Signatures-CMS4_TC
Caption: (n = 180; 107 of which were found to overlap with the scRNAseq data) (**Figure 5—source data 1**)  EMT and CMS4 classifiers

Genes (192): ABCC3, ADAM9, ADIRF, AGRN, AHNAK, AHNAK2, ALDH1A1, ANO1, ANXA1, ANXA4, APLP2, APOL1, APP, ARL6IP1, ASPHD1, B2M, BLVRB, BMP4, BST2, C19orf33, CALB1, CAMK2N1, CAPG, CAVIN3, CCL26, CD151, CD55, CD59, CD82, CDA, CDKN2A, CEACAM5, CEACAM6, CHMP2A, CHPF, CLIC3, CLSTN1, COL17A1, COL1A1, COL1A2, COL3A1, COL6A1, CRABP2, CRIP1, CSTB, CTSB, CTSD, CYP4F3, DDX17, DEFB1, DUOX2, DUOXA2, ECM1, EPS8L1, ERO1A, F3, FAM3C, FXYD5, GABRP, GCNT3, GPRC5A, GPRC5C, GRN, HSPA1A, HSPB1, HSPG2, IFI27, IFI6, IFITM2, IFT172, IGFBP3, IGFBP4, IGFBP6, ITGA3, ITGB1, ITGB4, ITM2B, JUP, KLK10, KLK11, KLK6, KLK7, KLK8, KRT16, KRT17, KRT19, KRT6A, KRT6B, KRT7, LAMB3, LAPTM4A, LCN2, LEMD1, LGALS1, LMO7, LPCAT4, LSR, LY6E, LYZ, MIA, MMP1, MMP7, MRPL33, MRPS21, MSLN, MT-ND3, MT1E, MT1X, MT2A, MUC1, MUC13, MUC5B, MX1, MYOF, NBL1, NDUFB1, NICOL1, NMU, OST4, PADI1, PDZK1IP1, PHGR1, PI3, PLA2G2A, PLAAT4, PLAC8, PLXNB2, POLR2J3, PPP1CB, PPP3CA, PRSS8, PSAP, PSCA, PTPRF, PTTG1IP, PYCARD, QSOX1, RABAC1, RAMP1, RARRES1, RHOC, RIOK3, RNASE1, S100A11, S100A13, S100A14, S100A16, S100A2, S100A4, S100A6, SDC1, SEC62, SELENOM, SEMA3B, SERPINB3, SERPINB5, SEZ6L2, SFTA2, SH3BGRL3, SLC2A1, SLC5A3, SLPI, SPARC, SPINT2, SPON1, SPON2, SPP1, SPRR3, SYNGR2, TACSTD2, TAGLN2, TFF1, TFF2, TIMP1, TIMP2, TM4SF4, TMBIM1, TMBIM6, TMEM219, TMEM59, TNNT1, TRIM29, TRIM54, TSPAN1, TSPO, TXNIP, TYMP, UNC93B1, VAMP8, VMP1, WFDC2, ZFP36L1
Column: elife-61461-fig5-data1.xlsx-Signatures-Mes-like_Markers
Caption: (n = 180; 107 of which were found to overlap with the scRNAseq data) (**Figure 5—source data 1**)  EMT and CMS4 classifiers

Genes (6): CD80, ELSPBP1, F11, F12, NDUFA2, WHR1
Column: elife-61461-fig2-data1.xlsx-Blad1-Unnamed_19
Caption: by FACS at intermediate and end time points. As shown in Figure 2B and **Figure 2—source data 1**  Phenotypic plasticity maintains EpCAMlo and EpCAMhi cells in a stochastic equilibrium: clonal analysis.The table encompasses a selection of individual single-cell sorted EpCAMhi and EpCAMlo HCT116 and SW480 clones. Single cells were sorted, grown up, and analyzed at two indicated times points by flow cytometry for their CD44 and EpCAM expression. Percentage of cells present in the set EpCAMhi and EpCAMlo gates is presented in the bar graph. Total success rate of clones grown out of single cells: HCT116 EpCAMhi 15 clones out of 24 sorted cells, HCT116 EpCAMlo: 31/48; SW480 EpCAMhi: 5/36; SW480 EpCAMlo: 11/36

Genes (33): ACOXL, AP1M2, BICDL2, BSPRY, C1orf210, CDH1, CDH3, CLDN7, CNTNAP3, CNTNAP3B, DACT1, EFNA5, EPCAM, EPHA1, ESRP1, KDF1, KLK10, LAD1, LAMA3, LAMC2, MACC1, MAL2, MAP7, MARVELD3, NTNG2, PMEPA1, SPARC, ST14, SUSD2, SYT11, TMC5, TMEM125, ZEB1
Column: elife-61461-fig3-data1.xlsx-Blad1-Gene_symbol
Caption: Among these, only a relatively few (n = 34) were common to both lines (**Figure 3—source data 1**)  List of differentially expressed genes in EpCAMlo vs. EpCAMhi cells in HCT116 and SW480.A total of 152 and 353 differentially regulated genes were identified between the CD44hiEpCAMhi and CD44hiEpCAMlo cells in HCT116 and SW480, respectively (p adjusted<0.01, when applying a log2 fold change of <–1.5 and > 1.5)

Paper: PMC8192123
